Gene lists read by software from the paper's tables and supplementary files (Rummagene). Names were converted to human gene symbols, whatever the organism studied; row order is not kept.

Genes (5): F2, F7, ATP5PF, F5, F3
Column: 12884_2023_Article_5439.nxml--Factors
Caption: split-half coefficient, and retest coefficient for the final version of MBBC-6 W were 0.958, 0.84**3**  The result of the AVE method for verifying distinguish the validity of the scaleF1F2F3F4F5F6F7\documentclass[12pt]{minimal} \usepackage{amsmath} \usepackage{wasysym} \usepackage{amsfonts} \usepackage{amssymb} \usepackage{amsbsy} \usepackage{mathrsfs} \usepackage{upgreek} \setlength{\oddsidemargin}{-69pt} \begin{document}$$\sqrt{AVE}$$\end{document}AVE

Paper: PMC9979542
